Paper: PMC6050360
Source: Rummagene, which extracts columns of genes from supplementary tables. Genes are given as human symbols even where the study used another organism, and not in the table's order.

Column: fimmu-09-01603.nxml--Antigen
Caption: Evaluation of the impact of anti-IL-**1**  List of antibodies used in fluorescent-activated cell sortingCD3CD4CD8aCD16CD28CD45CD56CD95HLADRNKG2DIFN-γ
Genes (6): PTPRC, CD4, FAS, CD28, KLRK1, NCAM1
